Paper: PMC12618068 (part 2 of 3)
Gene lists read by software from the paper's tables and supplementary files (Rummagene). Names were converted to human gene symbols, whatever the organism studied; row order is not kept.

Column: jci-135-182100-s300.xlsx-Figure_6B-volcano_plot_proteomic
Genes (1930): AAK1, AARS1, AASDHPPT, ABCC1, ABCD3, ABCE1, ABCF1, ABCF2, ABCF3, ABHD12, ABHD14B, ABI1, ABRAXAS2, ACAA1, ACAA2, ACAD11, ACAD9, ACADM, ACADVL, ACAP2, ACAT1, ACAT2, ACBD3, ACLY, ACO1, ACO2, ACOT1, ACOT7, ACOT9, ACOX1, ACOX3, ACP2, ACSL1, ACSL3, ACSL4, ACSS2, ACTC1, ACTG1, ACTL6A, ACTN1, ACTN4, ACTR10, ACTR1A, ACTR2, ACTR3, ACY1, ADA, ADAM10, ADAR, ADD1, ADD3, ADGRE5, ADH5, ADK, ADPGK, ADPRS, ADRM1, ADSL, ADSS2, AFG3L2, AGFG1, AGPS, AHCY, AHCYL1, AHNAK, AHNAK2, AHSA1, AIDA, AIFM1, AIMP1, AIMP2, AIP, AK1, AK2, AK3, AK4, AKAP12, AKR1A1, AKR1B1, AKR1C1, AKR1C2, AKR1C3, AKR1D1, AKR7A2, AKT1, AKT2, ALAD, ALB, ALCAM, ALDH16A1, ALDH18A1, ALDH1A3, ALDH1B1, ALDH1L1, ALDH1L2, ALDH2, ALDH3A2, ALDH4A1, ALDH7A1, ALDH9A1, ALDOA, ALDOC, ALG2, ALG5, AMDHD2, AMPD2, ANKFY1, ANLN, ANO6, ANP32A, ANP32B, ANP32E, ANPEP, ANTXR1, ANXA1, ANXA11, ANXA2, ANXA3, ANXA4, ANXA5, ANXA6, ANXA7, AOX1, AP1B1, AP1G1, AP1M1, AP2A1, AP2A2, AP2B1, AP2M1, AP3B1, AP3D1, AP3M1, AP3S1, APEH, APEX1, API5, APMAP, APOL2, APOOL, APPL1, APPL2, APRT, ARCN1, ARF1, ARF4, ARF6, ARFGAP1, ARFGAP2, ARFGAP3, ARFIP1, ARHGAP1, ARHGAP17, ARHGAP18, ARHGDIA, ARHGEF1, ARHGEF2, ARHGEF7, ARL6IP1, ARL6IP5, ARL8A, ARL8B, ARMCX1, ARMCX2, ARMCX3, ARPC1A, ARPC1B, ARPC2, ARPC3, ARPC4, ARPC5, ARSA, ARSB, ASCC3, ASL, ASMTL, ASNS, ASPH, ASS1, ATAD1, ATAD3A, ATG3, ATG5, ATG7, ATIC, ATL3, ATP13A1, ATP1A1, ATP1B3, ATP2A2, ATP2B1, ATP2B4, ATP5F1A, ATP5F1B, ATP5PB, ATP5PD, ATP5PO, ATP6V0A1, ATP6V0D1, ATP6V1A, ATP6V1B2, ATP6V1C1, ATP6V1D, ATP6V1E1, ATP6V1H, ATXN10, ATXN2, ATXN2L, BAG3, BAG6, BASP1, BAX, BCAP31, BCAT1, BCAT2, BCKDHA, BDH2, BIN1, BKGD, BLMH, BLVRA, BLVRB, BNIP2, BPNT1, BROX, BSG, BTF3, BUB3, BZW1, C11orf68, CAB39, CACYBP, CAD, CALR, CALU, CAMK2D, CAND1, CANX, CAP1, CAPG, CAPN1, CAPN2, CAPN5, CAPNS1, CAPRIN1, CAPZA1, CAPZA2, CAPZB, CARM1, CARS1, CARS2, CASP3, CAT, CAV1, CAV2, CAVIN1, CAVIN3, CBR1, CBR3, CBX3, CCAR2, CCDC22, CCDC47, CCDC50, CCDC80, CCDC93, CCN1, CCT2, CCT3, CCT4, CCT5, CCT6A, CCT7, CCT8, CCZ1, CD109, CD151, CD248, CD276, CD2AP, CD44, CD47, CD59, CD63, CD81, CDC37, CDC42, CDC42BPB, CDH11, CDIPT, CDK1, CDK4, CDK5, CDK5RAP3, CDV3, CEMIP, CEP170, CERCAM, CERS2, CFL1, CFL2, CHCHD3, CHID1, CHMP1B, CHMP2A, CHMP2B, CHMP4B, CHORDC1, CIAPIN1, CKAP4, CKAP5, CKB, CLCC1, CLIC1, CLIC4, CLIP1, CLIP2, CLMP, CLPTM1, CLPTM1L, CLTA, CLTB, CLTC, CLUH, CMAS, CMBL, CMPK1, CNBP, CNDP2, CNN2, CNOT1, CNOT12, CNP, CNPY2, CNPY4, COASY, COL12A1, COL1A1, COL1A2, COL3A1, COL5A1, COL5A2, COL6A1, COL6A2, COL6A3, COLEC12, COLGALT1, COMT, COPA, COPB1, COPB2, COPE, COPG1, COPG2, COPS2, COPS3, COPS4, COPS5, COPS6, COPS7A, COPZ1, CORO1B, CORO1C, COTL1, COX5B, CPNE1, CPNE3, CPOX, CPPED1, CPQ, CPT1A, CRABP2, CRAT, CRIP2, CRKL, CRTAP, CRYAB, CRYZ, CS, CSDE1, CSE1L, CSK, CSNK1A1, CSNK2A1, CSNK2A2, CSPG4, CSRP1, CSRP2, CSTB, CTBP1, CTHRC1, CTNNA1, CTNNB1, CTNNBL1, CTNND1, CTPS1, CTSA, CTSB, CTSD, CTSK, CTSZ, CTTN, CUL1, CUL2, CUL3, CUL4B, CUL5, CYB5A, CYB5B, CYB5R1, CYB5R3, CYBRD1, CYC1, CYCS, CYFIP1, CYP1B1, CYP20A1, CYP51A1, CZIB, DAB2, DARS1, DAZAP1, DBI, DBN1, DBNL, DCD, DCK, DCN, DCPH1, DCTD, DCTN1, DCTN2, DCTN4, DCTN6, DDAH1, DDAH2, DDB1, DDI2, DDOST, DDRGK1, DDT, DDX1, DDX19A, DDX39B, DDX3X, DDX42, DDX5, DDX6, DECR1, DEK, DGKA, DHCR24, DHCR7, DHRS4, DHRS7, DHRS7B, DHX15, DHX30, DHX9, DIAPH1, DLAT, DLD, DLG1, DLST, DNAJA1, DNAJA2, DNAJB1, DNAJB11, DNAJB4, DNAJC1, DNAJC10, DNAJC11, DNAJC13, DNAJC3, DNAJC7, DNAJC8, DNM1, DNPEP, DOCK7, DPM1, DPP3, DPP4, DPP7, DPP9, DPYSL2, DPYSL3, DRG1, DRG2, DSP, DSTN, DTYMK, DUT, DYNC1H1, DYNC1I2, DYNC1LI1, DYNC1LI2, DYNLL1, ECE1, ECH1, ECHS1, ECI1, ECI2, ECPAS, EDC4, EEA1, EEF1A1, EEF1B2, EEF1D, EEF1G, EEF2, EFL1, EFTUD2, EGFR, EHBP1, EHD1, EHD2, EHD3, EHD4, EIF2A, EIF2AK2, EIF2B1, EIF2B2, EIF2B3, EIF2B4, EIF2S1, EIF2S2, EIF2S3, EIF3A, EIF3B, EIF3C, EIF3D, EIF3E, EIF3F, EIF3G, EIF3H, EIF3I, EIF3J, EIF3K, EIF3L, EIF3M, EIF4A1, EIF4A2, EIF4A3, EIF4B, EIF4E, EIF4G2, EIF4H, EIF5, EIF5A, EIF5B, EIF6, ELAVL1, ELMOD2, ELOB, ELOC, EMC1, EMD, EML1, EML2, EML4, ENAH, ENG, ENO1, ENO2, EPB41L2, EPB41L3, EPG5, EPHX1, EPRS1, EPS15, EPS15L1, EPS8, EPS8L2, ERAP1, ERGIC1, ERGIC3, ERLEC1, ERLIN1, ERLIN2, ERO1A, ERP29, ERP44, ESD, ESYT1, ESYT2, ETF1, ETFA, ETFB, ETFDH, ETHE1, EWSR1, EXOC1, EXOC2, EXOC3, EXOC4, EXOC5, EXOC6B, EXOC7, EXOC8, EZR, FAF2, FAH, FAHD1, FAHD2A, FAM114A1, FAM120A, FAP, FARP1, FARSA, FARSB, FASN, FBLN2, FBN1, FDPS, FDXR, FEN1, FERMT2, FGF2, FH, FHIP2A, FHL1, FHL2, FHOD1, FKBP10, FKBP11, FKBP15, FKBP1A, FKBP2, FKBP3, FKBP4, FKBP8, FKBP9, FLNB, FLNC, FLOT1, FLOT2, FN1, FN3KRP, FNDC3B, FNTA, FOCAD, FSCN1, FSTL1, FTH1, FTL, FTO, FUBP1, FUBP3, FUS, FUT8, FXR1, FXR2, FYCO1, G3BP1, G3BP2, G6PD, GAA, GALK1, GALNS, GALNT2, GAPDH, GAPVD1, GARS1, GART, GATD3, GBA1, GBE1, GBF1, GBP1, GCN1, GDI1, GDI2, GET3, GFM1, GFPT1, GFPT2, GFUS, GGH, GIPC1, GIT2, GJA1, GLB1, GLG1, GLIPR2, GLO1, GLOD4, GLRX3, GLS, GLUD1, GLUL, GMFB, GMPPA, GMPPB, GMPS, GNA11, GNA13, GNAI2, GNAI3, GNAS, GNB1, GNB2, GNG12, GNL1, GNPDA1, GNS, GOLGA3, GOLGB1, GOLIM4, GOPC, GORASP2, GOT1, GOT2, GPD2, GPI, GPNMB, GPS1, GPX1, GPX8, GRHPR, GRPEL1, GRSF1, GSDMD, GSDME, GSK3B, GSPT1, GSR, GSS, GSTK1, GSTM3, GSTO1, GSTP1, GSTT1, GTF2I, GUK1, GUSB, GYG1, GYS1, H2BC18, H4C16, H6PD, HACD3, HACL2, HADH, HADHA, HADHB, HARS1, HAT1, HBS1L, HCFC1, HDAC7, HDGF, HDLBP, HEBP1, HECTD1, HERC4, HEXA, HEXB, HGS, HIBADH, HIBCH, HINT1, HIP1, HK1, HK2, HM13, HMGB1, HMGCL, HMOX1, HNMT, HNRNPA0, HNRNPA1, HNRNPA2B1, HNRNPA3, HNRNPAB, HNRNPC, HNRNPD, HNRNPDL, HNRNPF, HNRNPH1, HNRNPH2, HNRNPH3, HNRNPK, HNRNPL, HNRNPM, HNRNPR, HNRNPU, HNRNPUL1, HNRNPUL2, HOOK3, HP1BP3, HRNR, HS1BP3, HSD17B10, HSD17B12, HSD17B4, HSDL2, HSP90AA1, HSP90AB1, HSP90B1, HSPA1A, HSPA2, HSPA4, HSPA5, HSPA8, HSPA9, HSPB1, HSPB6, HSPB7, HSPD1, HSPE1, HSPH1, HTRA1, HUWE1, HYOU1, IARS1, IARS2, IDE, IDH1, IDH2, IDH3A, IDH3B, IDH3G, IDUA, IFI16, IGF2BP2, IGF2BP3, IGF2R, IGFBP3, IKBIP, ILF2, ILF3, ILK, IMMT, IMPA1, IMPDH2, INF2, IPO4, IPO5, IPO7, IPO8, IPO9, IQGAP1, IRGQ, ISLR, IST1, ITGA1, ITGA11, ITGA2, ITGA5, ITGAV, ITGB1, ITGB5, IVD, JUP, KANK2, KARS1, KCTD12, KDSR, KHDRBS1, KHSRP, KIF5B, KIFBP, KLC1, KPNA1, KPNA2, KPNA3, KPNA4, KPNA6, KPNB1, KRT1, KRT14, KRT2, KRT5, KTN1, KYAT3, LACTB, LACTB2, LAMB1, LAMB2, LAMC1, LAMP1, LAMP2, LAMTOR1, LAMTOR3, LANCL1, LAP3, LARS1, LASP1, LDHA, LDHB, LEMD2, LETM1, LGALS1, LGALS3, LIMS1, LMAN1, LMAN2, LMCD1, LMF2, LMNA, LMO7, LNPEP, LNPK, LONP1, LOX, LPAR1, LPP, LPXN, LRP1, LRPAP1, LRPPRC, LRRC15, LRRC40, LRRC47, LRRC59, LRRFIP1, LSS, LTA4H, LTBP2, LUC7L2, LYPLA2, MAGED2, MAGT1, MAN2B1, MANF, MAP1A, MAP1B, MAP1LC3B, MAP1S, MAP2K1, MAP2K2, MAP2K3, MAP4, MAP4K5, MAP7D1, MAPK1, MAPK14, MAPK3, MAPRE1, MARCKS, MARS1, MAT2A, MAT2B, MATR3, MAVS, MBNL1, MBOAT7, MCAT, MCM2, MCM3, MCM4, MCM5, MCM6, MCM7, MCMBP, MCU, MDH1, MDH2, ME1, ME2, MEAK7, MEMO1, MESD, METAP1, METAP2, METTL13, MFF, MGAT1, MGLL, MGST1, MGST3, MIA3, MICAL1, MIF, MLEC, MME, MMP14, MMP2, MMS19, MMUT, MOB1A, MOGS, MON2, MOXD1, MPI, MPRIP, MPST, MRC2, MRPL37, MSN, MTAP, MTCH1, MTCH2, MTDH, MTHFD1, MTHFD1L, MTHFD2, MTMR6, MTPN, MTSS2, MVD, MVP, MXRA5, MXRA8, MYDGF, MYG1, MYH10, MYH14, MYH9, MYL12A, MYL6, MYLK, MYO18A, MYO1B, MYO1C, MYO1D, MYO1E, MYO9B, MYOF, NAA15, NAA50, NACA, NAE1, NAGA, NAGK, NAGLU, NAMPT, NANS, NAP1L1, NAP1L4, NAPA, NAPRT, NARS1, NASP, NAXE, NBAS, NCDN, NCEH1, NCKAP1, NCLN, NCSTN, NDRG1, NDRG3, NDUFA10, NDUFA9, NDUFS1, NDUFS2, NDUFS3, NDUFV1, NECAP2, NEDD8, NEK7, NEK9, NFKB1, NFS1, NHLRC2, NIBAN1, NIBAN2, NIPSNAP1, NIT2, NLN, NMD3, NME2, NMT1, NNMT, NNT, NONO, NOTCH2, NPC1, NPEPL1, NPEPPS, NPLOC4, NPM1, NPTN, NQO1, NQO2, NR3C1, NRBP1, NRDC, NRP1, NSDHL, NSF, NSFL1C, NSUN2, NT5C2, NT5E, NUCB1, NUCB2, NUCLEOLIN, NUDC, NUDT21, NUDT5, NUDT9, NUFIP2, NUP155, NUP62, NUP93, NUTF2, OAT, OCIAD1, OGA, OGDH, OLA1, OPA1, OPTN, OSBP, OSBPL3, OSBPL8, OTUB1, OXCT1, OXSR1, P3H1, P3H3, P3H4, P4HA1, P4HB, PA2G4, PABPC1, PABPC4, PACS1, PACSIN2, PAFAH1B1, PAFAH1B2, PAICS, PAIP1, PAK2, PALLD, PALM2AKAP2, PAPSS1, PAPSS2, PARK7, PARP1, PARP4, PARVA, PBK, PBXIP1, PC, PCBP1, PCK2, PCMT1, PCNA, PCNP, PCOLCE, PCYOX1, PCYT1A, PDCD6IP, PDE12, PDGFRA, PDGFRB, PDHA1, PDHB, PDIA3, PDIA4, PDIA5, PDIA6, PDLIM1, PDLIM2, PDLIM4, PDLIM5, PDLIM7, PDXDC1, PDXK, PEA15, PEBP1, PELO, PEPD, PEX11B, PFAS, PFDN2, PFKL, PFKM, PFKP, PFN1, PGAM1, PGD, PGLS, PGM1, PGM2, PGM3, PGRMC1, PGRMC2, PHB1, PHB2, PHGDH, PHLDB1, PHPT1, PI4K2A, PI4KA, PICALM, PIGS, PIGT, PIP4K2A, PIP4K2B, PITHD1, PITPNA, PITPNB, PITRM1, PKD2, PKM, PLAA, PLBD2, PLCD1, PLD3, PLEC, PLEKHO2, PLIN2, PLIN3, PLOD1, PLOD2, PLOD3, PLPBP, PLPP1, PLPP3, PLS3, PLSCR3, PLXNB2, PML, PMPCA, PMPCB, PNP, PNPLA6, PNPT1, PODXL, POFUT1, POFUT2, POGLUT1, POGLUT3, POLR2B, POR, PPA1, PPA2, PPCS, PPFIBP1, PPIA, PPIB, PPID, PPIF, PPL, PPM1F, PPM1G, PPME1, PPP1CA, PPP1CB, PPP1R12A, PPP1R12C, PPP1R18, PPP1R7, PPP2R1A, PPP2R2A, PPP2R5D, PPP2R5E, PPP3CA, PPP5C, PPP6C, PRCP, PRDX1, PRDX2, PRDX3, PRDX4, PRDX5, PRDX6, PREB, PREP, PRKAA1, PRKACA, PRKAG1, PRKAR1A, PRKAR2A, PRKCA, PRKCSH, PRKDC, PRKG1, PRKRA, PRMT1, PRMT5, PRPF19, PRPS1, PRRC1, PRRC2C, PSAP, PSAT1, PSMA1, PSMA2, PSMA3, PSMA4, PSMA5, PSMA6, PSMA7, PSMB1, PSMB2, PSMB3, PSMB4, PSMB5, PSMB6, PSMB7, PSMC1, PSMC2, PSMC3, PSMC4, PSMC5, PSMC6, PSMD1, PSMD10, PSMD11, PSMD12, PSMD13, PSMD14, PSMD2, PSMD3, PSMD4, PSMD5, PSMD6, PSMD7, PSMD8, PSMD9, PSME1, PSME2, PSME3, PSMF1, PSPC1, PSPH, PTBP1, PTCD3, PTDSS1, PTGES3, PTGIS, PTGR1, PTGS1, PTK7, PTPA, PTPN11, PTPN12, PTPN23, PTRH2, PTTG1IP, PUF60, PURA, PURB, PVR, PXDN, PYCR1, PYGB, PYGL, QARS1, QDPR, QNG1, QPRT, RAB10, RAB11B, RAB11FIP5, RAB14, RAB18, RAB1A, RAB1B, RAB21, RAB23, RAB2A, RAB34, RAB35, RAB3GAP1, RAB3GAP2, RAB5A, RAB5B, RAB5C, RAB6A, RAB7A, RAB8A, RAB8B, RAB9A, RAC1, RACK1, RAD23A, RAD23B, RAE1, RAI14, RALA, RALB, RAN, RANBP1, RANBP2, RANBP3, RANGAP1, RAP1B, RAP1GDS1, RARS1, RASA1, RBBP7, RBM14, RBM39, RCC1, RCC2, RCN1, RCN2, RCN3, RDH11, RDH14, RDX, RECK, RECQL, REEP5, RELA, RER1, RETSAT, REXO2, RFT1, RFTN1, RHOA, RHOG, RIC8A, RIDA, RIN1, RIPOR1, RMDN1, RNF114, RNH1, RNPEP, RO60, ROCK1, ROCK2, RPA1, RPA2, RPL10, RPL10A, RPL11, RPL12, RPL13, RPL13A, RPL14, RPL15, RPL17, RPL18, RPL18A, RPL19, RPL21, RPL22, RPL23, RPL23A, RPL24, RPL26, RPL27, RPL27A, RPL28, RPL29, RPL3, RPL30, RPL31, RPL32, RPL34, RPL35, RPL36, RPL36AL, RPL4, RPL5, RPL6, RPL7, RPL7A, RPL8, RPLP0, RPLP1, RPLP2, RPN1, RPN2, RPS10, RPS11, RPS12, RPS13, RPS14, RPS15, RPS15A, RPS16, RPS17, RPS18, RPS19, RPS2, RPS20, RPS23, RPS24, RPS25, RPS27A, RPS3, RPS3A, RPS4X, RPS5, RPS6, RPS6KA3, RPS7, RPS8, RPS9, RPSA, RRAGA, RRAGC, RRAS, RRAS2, RRBP1, RRM1, RRM2, RSU1, RTCA, RTCB, RTN3, RTN4, RTRAF, RUFY1, RUVBL1, RUVBL2, S100A10, S100A11, S100A4, S100A6, SACM1L, SAE1, SAMHD1, SAMM50, SAR1A, SARS1, SART3, SBDS, SCAMP2, SCAMP3, SCARB2, SCCPDH, SCFD1, SCO1, SCP2, SCRN1, SCYL1, SDC4, SDF4, SDHA, SDHB, SEC13, SEC16A, SEC22B, SEC23A, SEC23B, SEC23IP, SEC24A, SEC24B, SEC24C, SEC24D, SEC31A, SEC61A1, SEC62, SEC63, SEL1L, SELENBP1, SEPTIN10, SEPTIN11, SEPTIN2, SEPTIN8, SEPTIN9, SERBP1, SERINC1, SERPINB1, SERPINB2, SERPINB6, SERPINB8, SERPINE1, SERPINE2, SERPINH1, SET, SETD3, SF1, SF3A1, SF3B3, SFPQ, SFXN1, SFXN3, SGCD, SGSH, SGTA, SH2D4A, SH3BGRL, SH3BP4, SH3D19, SH3GL1, SH3GLB1, SH3KBP1, SH3PXD2B, SHC1, SHMT2, SHPK, SIGMAR1, SIRPA, SKIC3, SLC12A4, SLC12A9, SLC16A1, SLC16A3, SLC17A5, SLC1A5, SLC25A1, SLC25A11, SLC25A12, SLC25A13, SLC25A24, SLC25A3, SLC25A5, SLC25A6, SLC27A1, SLC30A1, SLC33A1, SLC35B2, SLC35F6, SLC38A2, SLC3A2, SLC44A1, SLC44A2, SLC75A1, SLC7A1, SLC7A5, SLFN5, SLIT3, SLK, SMAD4, SMS, SMTN, SND1, SNTB2, SNX1, SNX12, SNX18, SNX2, SNX27, SNX3, SNX5, SNX6, SNX9, SOAT1, SOD1, SOD2, SORD, SPAG9, SPARC, SPART, SPATS2L, SPCS2, SPCS3, SPHK1, SPPL2A, SPR, SPTAN1, SPTBN1, SPTLC1, SQOR, SQSTM1, SRI, SRM, SRP54, SRP68, SRP72, SRPRA, SRPRB, SRRT, SRSF1, SRSF3, SRSF6, SRSF7, SSB, SSBP1, SSR3, SSR4, SSRP1, ST13, STAT1, STAT2, STAT3, STAT6, STAU1, STING1, STIP1, STK10, STMN1, STOM, STOML2, STRAP, STRIP1, STRN3, STRN4, STS, STT3A, STT3B, STUB1, STX12, STX4, STX7, STXBP1, STXBP3, STXBP5, SUB1, SUCLA2, SUCLG1, SUCLG2, SUGT1, SUMF2, SUMO2, SUN2, SUPT16H, SURF4, SWAP70, SYAP1, SYNCRIP, SYVN1, TAF15, TAGLN, TAGLN2, TALDO1, TAPBP, TARDBP, TARS1, TBC1D13, TBC1D5, TBC1D9B, TBCA, TBCB, TBCD, TBCE, TBK1, TBL2, TCAF1, TCEA1, TCIRG1, TCP1, TECR, TES, TEX264, TFG, TFPI2, TFRC, TGFB1I1, TGFBI, TGM2, THBS1, THOP1, THUMPD1, THUMPD3, THY1, TIAL1, TIMM44, TIMM50, TIMP3, TIPRL, TJP1, TKT, TLN1, TLN2, TM9SF2, TM9SF3, TM9SF4, TMBIM1, TMBIM6, TMED10, TMED7, TMED9, TMEM106B, TMEM109, TMEM119, TMEM165, TMEM205, TMEM214, TMEM33, TMEM41B, TMEM43, TMOD3, TMPO, TMTC3, TMX1, TMX2, TMX3, TNC, TNPO1, TNPO3, TNS1, TOLLIP, TOM1, TOMM40, TOMM70, TOR1A, TOR1AIP2, TP53I3, TPBG, TPI1, TPM2, TPM3, TPM4, TPP1, TPP2, TPT1, TRAM1, TRAP1, TRIM25, TRIM28, TRIO, TRIOBP, TRIP10, TRIP6, TSG101, TSLIG3A, TSLIG3B, TSN, TSNAX, TSPAN3, TST, TTLL12, TTYH3, TUBA4A, TUBB, TUBB2A, TUBB3, TUBB4B, TUBB6, TUBB8, TUBG1, TUBGCP2, TUFM, TWF1, TWF2, TXLNA, TXNDC17, TXNDC5, TXNL1, TXNRD1, TYMS, U2AF2, UACA, UAP1, UAP1L1, UBA1, UBA2, UBA3, UBA5, UBA6, UBAP2L, UBE2K, UBE2L3, UBE2M, UBE2N, UBE2V1, UBE2Z, UBE3A, UBLCP1, UBQLN1, UBQLN2, UBR4, UBXN4, UBXN6, UCHL1, UCHL5, UFC1, UFD1, UFL1, UGDH, UGGT1, UGP2, UMPS, UNC45A, UPF1, UQCRC1, UQCRC2, UQCRFS1, UROD, USO1, USP14, USP5, USP7, USP9X, UTRN, VAC14, VAMP3, VAPA, VAPB, VARS1, VASN, VASP, VAT1, VBP1, VCAN, VCL, VCP, VDAC1, VDAC2, VDAC3, VIM, VPS11, VPS13C, VPS16, VPS18, VPS26A, VPS26B, VPS26C, VPS29, VPS33A, VPS35, VPS45, VPS4A, VPS4B, VPS51, VPS52, VPS53, VTA1, VTI1B, WARS1, WASHC2A, WASHC4, WASHC5, WDFY1, WDR1, WFS1, XPNPEP1, XPO1, XPO7, XPOT, XRCC5, XRCC6, XRN2, YARS1, YBX1, YIF1B, YIPF5, YWHAB, YWHAE, YWHAG, YWHAH, YWHAQ, YWHAZ, ZC3HAV1, ZC3HAV1L, ZMPSTE24, ZNF207, ZYX

Column: jci-135-182100-s300.xlsx-Figure_6C-circos_plot_biological_processes_-_Proteomic
Genes (1799): A4GNT, AAR2, AARS1, AARS2, AATF, ABCB8, ABCE1, ABHD10, ABITRAM, ABL1, ABT1, ACACB, ACADM, ACTB, ACTL6A, ACTR5, ACTR8, ADAR, ADAT1, ADAT2, ADAT3, ADD1, ADD2, ADD3, ADIPOR1, ADNP, ADPGK, AFG2A, AFG2B, AGL, AGO1, AGO2, AGO3, AGO4, AICDA, AIRIM, AKR1A1, AKR1B1, AKR7A2, AKT1, AKT1S1, AKT2, AKT3, ALDH1B1, ALDH2, ALDOA, ALDOB, ALDOC, ALKBH1, ALKBH8, ALS2, AMDHD2, AMY2B, ANAPC2, ANKRD16, ANKRD34A, ANO6, ANP32B, AP2A1, AP2M1, APLF, APOD, APOE, APP, AQP1, AQP11, ARB2A, ARF6, ARFGEF1, ARHGAP18, ARHGAP28, ARHGAP35, ARHGAP4, ARHGAP5, ARID1A, ARID1B, ARID2, ARNT, ARPC2, ARPC3, ARPC5, ARPC5L, ARPP19, ASF1A, ASF1B, ASH2L, ASIP, ATF3, ATF4, ATF7IP, ATF7IP2, ATM, ATP13A2, ATP7A, ATR, ATRX, AVIL, AXIN1, B3GALNT1, B3GALT1, B3GALT4, B3GALT5, B3GAT3, B3GLCT, B3GNT2, B3GNT4, B3GNT8, B4GALNT1, B4GALT1, B4GALT2, B4GALT3, B4GALT4, B4GALT5, B4GALT6, B4GALT7, BAD, BAG4, BAHD1, BAIAP2, BAIAP2L1, BAIAP2L2, BAZ1A, BAZ1B, BAZ2A, BAZ2B, BBS4, BCDIN3D, BCKDK, BCL7A, BCL7B, BCL7C, BCOR, BDNF, BEND3, BICRA, BICRAL, BIN1, BLOC1S1, BLOC1S2, BMPR2, BMS1, BORCS5, BORCS6, BORCS7, BORCS8, BPGM, BPNT1, BPNT2, BPTF, BRAF, BRAT1, BRD2, BRD7, BRD9, BRIX1, BRK1, BTAF1, BUD13, BUD23, BYSL, C1D, C1QBP, C1QTNF1, C1QTNF12, C1QTNF3, CABIN1, CAPG, CAPZA1, CAPZA2, CAPZB, CARMIL1, CARMIL2, CASD1, CBX3, CCDC51, CCL11, CCL26, CCR7, CD2BP2, CDC42EP2, CDC42EP5, CDC73, CDH1, CDH4, CDHR2, CDK2, CDK5, CDK5RAP1, CDKAL1, CDKL3, CDKL5, CDKN1C, CELF1, CELF2, CELF6, CENPA, CENPP, CENPV, CENPW, CFDP1, CFL2, CHAF1A, CHAF1B, CHD1, CHD1L, CHD2, CHD3, CHD4, CHD6, CHD7, CHD8, CHD9, CHEK1, CHI3L2, CHID1, CHMP3, CHRAC1, CHST1, CHST10, CHST11, CHST12, CHST13, CHST14, CHST15, CHST2, CHST3, CHST5, CHST6, CHST7, CINP, CIT, CLCN3, CLCN6, CLK2, CLN3, CLN8, CLNS1A, CLP1, CLTC, CNBP, COIL, COQ2, COQ3, CORO1A, COTL1, COX11, CPEB1, CPEB2, CPEB3, CPEB4, CPSF6, CPSF7, CPT1A, CRABP2, CRACD, CREB1, CRNKL1, CRTC2, CRY1, CS, CSDE1, CSF3, CSGALNACT1, CSGALNACT2, CTBP1, CTBS, CTCF, CTR9, CTTN, CTU1, CTU2, CUL4A, CUL4B, CXCL12, CYFIP1, CYFIP2, CYRIA, CYRIB, DAAM2, DALRD3, DAXX, DCAF13, DCXR, DDB1, DDIT4, DDX1, DDX10, DDX17, DDX18, DDX20, DDX21, DDX23, DDX27, DDX28, DDX31, DDX3X, DDX46, DDX47, DDX49, DDX5, DDX51, DDX52, DDX54, DDX56, DEK, DENR, DEPTOR, DERA, DGAT2, DGCR8, DGKQ, DHTKD1, DHX29, DHX30, DHX36, DHX37, DHX9, DICER1, DIMT1, DIP2B, DIS3, DKC1, DLAT, DLG1, DMAP1, DMTN, DNAJC24, DNAJC9, DNM2, DNMT1, DNMT3A, DOT1L, DPF1, DPF2, DPF3, DPH1, DPH2, DPH3, DPH5, DPH6, DPH7, DPM3, DPY30, DR1, DRAXIN, DRG1, DRG2, DROSHA, DSE, DSEL, DSTN, DTWD1, DTWD2, DUS1L, DUS2, DUS3L, DUS4L, DYRK1A, DYRK2, E2F4, EBNA1BP2, EDEM1, EDEM2, EDEM3, EDN1, EFL1, EFNA5, EGF, EHMT1, EIF2A, EIF2B3, EIF2D, EIF2S2, EIF2S3, EIF2S3B, EIF3A, EIF3B, EIF3C, EIF3CL, EIF3D, EIF3E, EIF3F, EIF3G, EIF3H, EIF3I, EIF3J, EIF3K, EIF3L, EIF3M, EIF4A2, EIF4A3, EIF4G1, EIF5, EIF6, ELAC1, ELAC2, ELN, ELP1, ELP2, ELP3, ELP4, ELP5, ELP6, EMG1, ENO1, ENO2, ENO3, ENO4, ENOSF1, ENPP1, EOMES, EP300, EP400, EPM2AIP1, EPS8, ERAL1, ERCC2, ERCC6, ERCC6L, ERCC6L2, ERFE, ERI1, ERI2, ERI3, ESF1, ESR1, ETF1, EVL, EXOSC1, EXOSC10, EXOSC2, EXOSC3, EXOSC5, EXOSC6, EXOSC7, EXOSC8, EXOSC9, EXT1, EXT2, EZH1, EZH2, EZR, F2RL1, FABP5, FAM47E, FARS2, FASTKD2, FAU, FBL, FBLL1, FBP1, FCF1, FCHSD1, FCHSD2, FCSK, FDXACB1, FER, FGF13, FGGY, FHOD3, FLCN, FLII, FMN1, FMR1, FN1, FOXA1, FOXK1, FOXK2, FOXO1, FOXP3, FPGT, FRG1, FTSJ1, FTSJ3, FUCA1, FUCA2, FUOM, FUT1, FUT2, FUT4, FUT8, G6PC3, G6PD, GAA, GABARAPL1, GAL3ST3, GAL3ST4, GALE, GALK1, GALK2, GALM, GALNT3, GALNT7, GALT, GANAB, GANC, GAPDH, GAPDHS, GAR1, GATAD1, GATAD2A, GATAD2B, GBA2, GBE1, GBGT1, GCFC2, GCK, GCKR, GCLC, GCNT3, GCNT4, GDI1, GDPGP1, GEMIN2, GEMIN4, GEMIN5, GEMIN6, GEMIN7, GEMIN8, GIT1, GK, GK5, GLA, GLB1, GLB1L, GLO1, GLUL, GLYCTK, GM2A, GNB3, GNE, GNL2, GNL3L, GNPDA1, GNPDA2, GNPTAB, GNPTG, GOLGA4, GON7, GOT1, GPAT2, GPD1L, GPD2, GPER1, GPI, GPLD1, GPT, GRB2, GRSF1, GRWD1, GSK3A, GSK3B, GSN, GSTO1, GSTO2, GTF2H5, GTF3A, GTPBP10, GTPBP3, GTPBP4, GUSB, GYG1, GYG2, GYS1, H1-0, H1-10, H1-2, H2AX, H2AZ1, H2BC11, H2BC15, H2BC21, H2BC4, H2BC8, H2BC9, H3-3A, H3-3B, H3C10, H3C13, H3C4, H3C6, H4C11, H4C12, H4C15, H4C8, H4C9, H6PD, HAS1, HAS2, HAS3, HAT1, HAX1, HCFC1, HCFC2, HCLS1, HDAC1, HDAC2, HDAC4, HDAC5, HDAC6, HEATR1, HEATR3, HECTD4, HELLS, HENMT1, HEXA, HEXB, HEXD, HIF1A, HIP1R, HIRA, HJURP, HK1, HK2, HKDC1, HLA-A, HLA-B, HLA-C, HLA-E, HLA-F, HLTF, HMGA1, HMGA2, HMGB1, HMGB2, HNRNPA2B1, HNRNPC, HNRNPD, HNRNPU, HP1BP3, HRH1, HS2ST1, HSD17B10, HSP90AA1, HSP90AB1, HTATSF1, HTR2A, HYAL1, HYAL2, HYAL3, ID1, IDH1, IDH2, IDH3A, IDH3G, IDNK, IDS, IDUA, IER3, IFRD1, IGF1, IGF2BP1, IGFBP3, IGFBP4, IL6, IL6ST, IL7R, IMP3, IMP4, IMPA1, IMPA2, INO80, INO80C, INO80D, INO80E, INPP1, INPP4B, INPP5A, INPP5B, INPP5E, INPP5J, INPP5K, INPPL1, INSR, INTS1, INTS10, INTS11, INTS12, INTS13, INTS14, INTS2, INTS3, INTS4, INTS5, INTS6, INTS6L, INTS7, INTS8, INTS9, IPPK, IQGAP3, IRS1, IRS2, ISG20, ISG20L2, ISLR2, IST1, ISY1, ISYNA1, ITGB3BP, ITPK1, ITPKA, JARID2, JMJD8, KANK1, KANK3, KANK4, KARS1, KAT2A, KAT2B, KAT5, KAT6A, KAT6B, KAT7, KBTBD2, KCNMA1, KCNN4, KDM1A, KDM2B, KDM4A, KDM4B, KDM4C, KDM4D, KDM5A, KDM5B, KDM5C, KDM5D, KDM6A, KDM6B, KHDC4, KHK, KIAA0319, KIRREL1, KL, KLB, KMT2A, KMT2D, KRI1, KRR1, KXD1, L3MBTL1, L3MBTL3, LAGE3, LAMTOR4, LAMTOR5, LANCL1, LANCL2, LARP7, LARS1, LAS1L, LATS1, LCMT1, LCMT2, LCTL, LDHA, LEP, LEPR, LIMA1, LIMK1, LIN54, LMNA, LMNB1, LMNB2, LMOD1, LMOD3, LOC102724159, LOXL2, LPAR3, LRP5, LRRC8A, LRRC8E, LSG1, LTO1, LTV1, LUC7L, LUC7L2, LUC7L3, LYAR, MACF1, MACROH2A1, MACROH2A2, MAK16, MALSU1, MAN1A1, MAN1A2, MAN1B1, MAN1C1, MAN2A1, MAN2A2, MAN2B1, MAN2B2, MAN2C1, MANBA, MAP1B, MAP2, MAP3K13, MAPK14, MBD2, MBD3, MCM2, MCM3AP, MCRS1, MCTS1, MCTS2, MDH1, MDH2, MDN1, ME1, MECOM, MECP2, MEGF8, METTL1, METTL15, METTL16, METTL17, METTL18, METTL25B, METTL2A, METTL2B, METTL3, METTL5, METTL6, METTL8, MGAT2, MIDN, MIER1, MIF4GD, MIOX, MIS18A, MKKS, MLEC, MLST8, MLXIPL, MLYCD, MMP24-AS1-EDEM2, MOCS3, MOGS, MORC2, MOV10L1, MPDU1, MPHOSPH10, MPHOSPH6, MPHOSPH8, MPI, MPV17L2, MRM1, MRM2, MRM3, MRPL19, MRPL20, MRPL22, MRPL36, MRPL44, MRPS11, MRPS2, MRPS7, MRTO4, MSN, MST1, MTA1, MTA2, MTA3, MTCL2, MTERF3, MTERF4, MTFMT, MTG2, MTHFR, MTMR2, MTO1, MTOR, MTPN, MTREX, MYADM, MYBBP1A, MYC, MYD88, MYO3B, MYORG, MYSM1, NAA60, NAA80, NAF1, NAGA, NAGK, NAGPA, NANP, NANS, NAP1L1, NAP1L3, NAP1L4, NAP1L5, NASP, NAT10, NCBP1, NCBP2, NCK1, NCK2, NCKAP1, NCOA2, NCOR1, NDN, NDST1, NDST2, NDST3, NEDD4, NEFL, NEMF, NEU1, NEU3, NFAT5, NFKB1, NFRKB, NGDN, NGF, NGRN, NHLRC1, NHP2, NIBAN2, NIFK, NIP7, NLE1, NLN, NMD3, NNMT, NOB1, NOC2L, NOC4L, NOL10, NOL11, NOL3, NOL6, NOL8, NOL9, NOLC1, NOM1, NOP10, NOP14, NOP16, NOP2, NOP53, NOP56, NOP58, NOP9, NOPCHAP1, NPL, NPM1, NPM2, NPM3, NPY1R, NR1D1, NR3C1, NRCAM, NRP1, NSA2, NSUN2, NSUN3, NSUN4, NSUN5, NSUN6, NTN1, NTSR1, NUDT16, NUDT21, NUDT5, NUFIP1, NUP155, NUP88, NUPR1, NVL, OAS1, OCRL, OGDH, OGT, OIP5, OLFM1, OMA1, OSGEP, OSGEPL1, OTOGL, OVGP1, P2RX7, P2RY1, P2RY6, PA2G4, PABPC1, PADI2, PAFAH1B1, PAIP1, PAK1, PAK1IP1, PAK3, PARG, PARN, PARP1, PASK, PAX6, PBRM1, PC, PCDH12, PCGF1, PCID2, PCK2, PDCD11, PDGFB, PDHA1, PDHB, PDK1, PDK2, PDK3, PDK4, PDXP, PELP1, PER2, PEX11A, PEX11B, PEX11G, PFKFB1, PFKFB2, PFKFB3, PFKFB4, PFKL, PFKM, PFKP, PFN1, PFN2, PFN4, PGAM1, PGAM4, PGD, PGGHG, PGLS, PGM1, PGM2, PGM2L1, PGM3, PGP, PHF10, PHF2, PHF5A, PHF8, PHKA1, PHKA2, PHKB, PHKG1, PHKG2, PHLDA2, PICALM, PIGQ, PIH1D1, PIH1D2, PIK3CA, PIK3R2, PIN4, PIWIL2, PIWIL4, PKM, PLA2G4A, PLD6, PLEK, PLEKHG2, PLEKHH2, PLS1, PLXNA3, PLXNA4, PMAIP1, PMM1, PMM2, POFUT1, POFUT2, POFUT3, POLE3, POLR2D, POLR3K, POMC, POMK, POP1, POP4, POP5, POP7, PPAN, PPARA, PPARD, PPARGC1A, PPHLN1, PPIP5K1, PPIP5K2, PPM1D, PPP1CA, PPP1CB, PPP1CC, PPP1R15A, PPP1R2, PPP1R2B, PPP1R3B, PPP1R3C, PPP1R3D, PPP1R3E, PPP1R3F, PPP1R3G, PPP4R3B, PRDM16, PRIMPOL, PRKAA1, PRKAA2, PRKAG1, PRKAG2, PRKAG3, PRKCD, PRKCE, PRKDC, PRKN, PRKRA, PRMT5, PRMT7, PRORP, PRPF18, PRPF19, PRPF3, PRPF31, PRPF39, PRPF6, PRPF8, PRR16, PRXL2C, PSEN1, PSIP1, PSMA1, PSMA2, PSMA3, PSMA4, PSMA5, PSMA6, PSMA7, PSMB1, PSMB10, PSMB2, PSMB3, PSMB4, PSMB5, PSMB6, PSMB7, PSMB8, PSMB9, PSMC1, PSMC2, PSMC3, PSMC4, PSMC5, PSMC6, PSMD1, PSMD10, PSMD11, PSMD12, PSMD13, PSMD2, PSMD3, PSMD4, PSMD5, PSMD6, PSMD7, PSMD8, PSMD9, PSME1, PSME2, PSME3, PSTK, PTAFR, PTBP2, PTEN, PTGES3, PTH1R, PTK2B, PTPN2, PTPRS, PUF60, PUM1, PUM2, PUS1, PUS10, PUS3, PUS7, PUSL1, PWP1, PWP2, PWWP2A, PWWP2B, PYCARD, PYGB, PYGL, PYGM, QTRT1, QTRT2, RAB11A, RAB21, RAB22A, RAB3B, RAB5A, RAC1, RACK1, RAD54B, RAD54L, RAD54L2, RAMAC, RAN, RANBP2, RAP1GAP2, RARG, RASA1, RB1, RB1CC1, RBBP4, RBBP5, RBBP7, RBFA, RBIS, RBKS, RBM24, RBM4, RBM5, RBMX2, RBP4, RCL1, RDX, RENBP, RERE, RESF1, RET, REXO4, RGN, RHOA, RICTOR, RIF1, RILP, RIN3, RING1, RIOK1, RIOK2, RIOK3, RIOX2, RNASEL, RND2, RNF113A, RNF2, RNF6, RORA, RPE, RPF1, RPF2, RPIA, RPL10, RPL10A, RPL11, RPL12, RPL13, RPL13A, RPL14, RPL15, RPL17, RPL18, RPL18A, RPL19, RPL21, RPL22, RPL22L1, RPL23, RPL23A, RPL24, RPL26, RPL26L1, RPL27, RPL27A, RPL28, RPL29, RPL3, RPL30, RPL31, RPL32, RPL34, RPL35, RPL35A, RPL36, RPL36A, RPL37, RPL37A, RPL38, RPL39, RPL4, RPL41, RPL5, RPL6, RPL7, RPL7A, RPL7L1, RPL8, RPL9, RPLP0, RPLP1, RPLP2, RPN1, RPN2, RPP25, RPP25L, RPP30, RPP38, RPP40, RPS10, RPS11, RPS12, RPS13, RPS14, RPS15, RPS15A, RPS16, RPS17, RPS18, RPS19, RPS2, RPS20, RPS21, RPS23, RPS24, RPS25, RPS26, RPS27, RPS27A, RPS27L, RPS28, RPS29, RPS3, RPS3A, RPS4X, RPS4Y1, RPS5, RPS6, RPS6KA1, RPS6KA2, RPS6KA3, RPS6KA6, RPS6KB1, RPS6KB2, RPS7, RPS8, RPS9, RPSA, RPTOR, RPUSD1, RPUSD2, RPUSD4, RRN3, RRP12, RRP15, RRP36, RRP7A, RRP8, RRP9, RRS1, RSF1, RSL24D1, RTCB, RTN4, RTN4R, RTRAF, RUBCNL, RUFY3, RUVBL1, RUVBL2, RWDD1, RYBP, RYK, SAMD1, SARS1, SARS2, SART1, SART3, SATB1, SATB2, SBDS, SCAF11, SCARB2, SCIN, SCMH1, SDAD1, SDE2, SDHAF3, SELENOS, SEMA3A, SEMA3B, SEMA3C, SEMA3D, SEMA3E, SEMA4A, SEMA4B, SEMA4C, SEMA4D, SEMA4F, SEMA4G, SEMA5A, SEMA6A, SEMA6B, SEMA6C, SEMA6D, SEMA7A, SEPSECS, SERP1, SESN2, SET, SETD2, SETD7, SETDB1, SETDB2, SETX, SF1, SF3A1, SF3A2, SF3A3, SF3B1, SF3B2, SF3B3, SF3B4, SF3B5, SF3B6, SFSWAP, SH3BGRL, SH3BP1, SHANK3, SHPK, SHPRH, SHQ1, SHTN1, SIAE, SIK1, SIN3A, SIRT1, SIRT2, SIRT6, SIRT7, SKP1, SLBP, SLC12A2, SLC12A4, SLC12A6, SLC12A7, SLC12A8, SLC12A9, SLC23A2, SLC25A1, SLC25A10, SLC25A11, SLC25A12, SLC25A13, SLC2A1, SLC2A2, SLC2A3, SLC2A5, SLC2A6, SLC2A8, SLC35A1, SLC35A2, SLC35B4, SLC37A4, SLC39A14, SLC3A2, SLC45A3, SLC4A4, SLC5A2, SLC5A3, SLIT2, SLU7, SLX9, SMAD1, SMAD2, SMAD3, SMARCA1, SMARCA2, SMARCA4, SMARCA5, SMARCAD1, SMARCAL1, SMARCB1, SMARCC1, SMARCC2, SMARCD1, SMARCD2, SMARCD3, SMARCE1, SMCHD1, SMN1, SMN2, SMPD3, SMURF1, SMYD3, SNAI1, SNAPIN, SNCA, SNIP1, SNRNP200, SNRPA1, SNRPB, SNRPB2, SNRPC, SNRPD1, SNRPD2, SNRPD3, SNRPE, SNRPF, SNRPG, SNU13, SNX9, SORBS1, SORD, SOX9, SPART, SPATA20, SPHK2, SPI1, SPOUT1, SPP1, SPTAN1, SPTBN1, SPTBN2, SPTBN4, SPTBN5, SPTY2D1, SRC, SRCAP, SRF, SRFBP1, SRPK1, SRPK2, SRPK3, SRRT, SRSF1, SRSF10, SRSF12, SRSF3, SRSF5, SRSF6, SRSF9, SS18, SSB, SSH1, SSH2, SSH3, SSRP1, ST3GAL2, ST3GAL3, ST3GAL4, ST3GAL5, ST3GAL6, ST6GAL2, ST6GALNAC3, ST6GALNAC4, ST6GALNAC5, ST8SIA1, ST8SIA2, ST8SIA5, ST8SIA6, STAT3, STBD1, STK11, STK40, STRAP, SUPT16H, SUPT5H, SUPT6H, SURF6, SUV39H1, SUV39H2, SUZ12, SVIL, SWAP70, SYNCRIP, SYNJ1, SYNJ2, TADA2A, TADA2B, TAF6L, TAF9, TALDO1, TARBP1, TARBP2, TASOR, TBL3, TDRD9, TDRKH, TENT4B, TET1, TFB1M, TFB2M, TFPT, TGFB1, TGS1, THADA, THG1L, THUMPD1, THUMPD2, THUMPD3, TIGAR, TKFC, TMA16, TMEM123, TMOD1, TMOD2, TMOD3, TMOD4, TMSB10, TMSB15A, TMSB15B, TMSB4X, TMSB4Y, TOE1, TP53, TP53RK, TP63, TPD52L2, TPI1, TPR, TPRKB, TRAF7, TRDMT1, TRIM28, TRIM46, TRIOBP, TRIP12, TRIT1, TRMO, TRMT1, TRMT10A, TRMT10B, TRMT10C, TRMT11, TRMT112, TRMT13, TRMT1L, TRMT2A, TRMT2B, TRMT44, TRMT5, TRMT6, TRMT61A, TRMT61B, TRMT9B, TRMU, TRNT1, TRPT1, TRPV2, TRPV4, TRUB1, TRUB2, TSC1, TSEN15, TSEN2, TSEN34, TSEN54, TSLIG1, TSLIG2, TSLIG3A, TSLIG3B, TSN, TSNAX, TSPYL1, TSPYL2, TSPYL4, TSPYL5, TSR1, TSR2, TSR3, TSSC4, TSTD1, TTF2, TTI1, TTL, TUT1, TUT4, TUT7, TWF1, TWF2, TXNL4A, TYW1, TYW1B, TYW2, TYW3, TYW5, UBA1, UBA52, UBA7, UBB, UBC, UBE2B, UBE2D1, UBE2D2, UBE2D3, UBN1, UBR2, UBR5, UCHL1, UCHL3, UCHL5, UCN, UCP2, UGDH, UGP2, ULK1, ULK2, UNK, URB1, URB2, URM1, USB1, USP36, USP39, USP4, USP7, UST, UTP11, UTP14A, UTP15, UTP18, UTP20, UTP23, UTP25, UTP3, UTP4, UTP6, UXS1, VASP, VAV2, VAV3, VEGFA, VILL, VPS72, WAS, WASHC2C, WASHC5, WBP11, WBP2, WDR1, WDR12, WDR18, WDR3, WDR36, WDR4, WDR43, WDR46, WDR5, WDR55, WDR6, WDR74, WDR75, WDR77, WDTC1, WNK3, WNT3, WNT5A, WNT7B, XAB2, XPO1, XRCC5, XRN2, XYLB, YBEY, YBX1, YBX3, YDJC, YEATS2, YEATS4, YJU2, YRDC, YTHDC1, YTHDF2, YY1, ZBTB1, ZBTB20, ZBTB7A, ZC3H10, ZC3H15, ZC3H7A, ZC3H7B, ZCCHC4, ZCCHC8, ZDBF2, ZFYVE27, ZMPSTE24, ZNF274, ZNF304, ZNF385A, ZNF445, ZNF593, ZNF622, ZNF658, ZNF692, ZNF827, ZNFX1, ZNHIT1, ZNHIT3, ZNHIT6, ZRANB3, ZRSR2
